Source: Rummagene, which extracts columns of genes from supplementary tables. Genes are given as human symbols even where the study used another organism, and not in the table's order.

Genes (6): CTTN, GSN, CDKN2A, TMPO, LMNB1, ACTR3
Column: cancers-12-01531.nxml--Gene_Protein_Names
Caption: level in HPV-negative tumors, while 27 were expressed at a higher level in HPV-positive (**Table 2**)  Proteins differentially expressed in HPV-positive and HPV-negative HNSCC. Proteins 1–24 were identified as unequally expressed through the random forest analysis, proteins 25–31 were additionally identified through significance (unadjusted) and fold change (difference ≥ 2 fold, corresponding to Log2FC values ≥1 or ≤−1) congruently in this and a comparable previous study [29]. Bold numbers indicate that the respective thresholds were metMCM2NUP210LMNB1 (Lamin B1)TOP2BCDKN2A (p16)RHOA; RHOC; RHOBSTMN1; STMN2 (Stathmin; Stathmin-2)ACTR3 (ARP3)UBA52; RPS27A; UBB; UBCSKP1HEBP2HLA-DRB1; HLA-DRB5CAPGHIST1H4AHIST2H2BE; HIST1H2BB; HIST1H2BO; HIST1H2BJ; HIST3H2BB (Histone H2B, multiple types)INPP1MCM5LRPPRCMCM6CCT8TMPO (LAP2)RBBP4;RBBP7SLC3A2GSN (Gelsolin)CTTN (Cortactin)MCM3NUMA1MCM7AKR1B10ICAM1PTPRC

Paper: PMC7352546
